Paper: PMC7114634
Gene lists read by software from the paper's tables and supplementary files (Rummagene). Names were converted to human gene symbols, whatever the organism studied; row order is not kept.

Column: main.nxml--Gene
Caption: Optogenetic and gene supplementation therapies to restore vision are already performed on human patients1 (**Table 1**)  Ongoing AAV Gene Replacement and Gene Supplementation Trials in the RetinaPDE6BRLBP1RPGRMERTKChR2ChrimsonRREP1CNGB3CNGA3RPE65RS1MY07AABCA4
Genes (9): ABCA4 CNGA3 CNGB3 MERTK PDE6B RLBP1 RPE65 RPGR RS1
